Paper: PMC3776231
Source: Rummagene, which extracts columns of genes from supplementary tables. Genes are given as human symbols even where the study used another organism, and not in the table's order.

Column: srep02687.pdf-5-MAGEH1
Genes (7): NID1, OLFML3, NEBL, TFPI, PPP1R3C, UBE2I, PLPP3
